Gene lists read by software from the paper's tables and supplementary files (Rummagene). Names were converted to human gene symbols, whatever the organism studied; row order is not kept.

Genes (2274): FOS, CACFD1, CACNA1F, HLA-G, SLC44A1, CXCR4, RAB11FIP5, HDAC3, MAD2L2, ABT1, OFD1, OPN1MW, NSMF, RARB, SFRP4, GTF2H1, SLC7A13, ZDHHC17, GSTM2, ATP6V1C2, ARHGEF2, CLDN22, STX16, PNP, CRHR2, GPR37L1, CRYM, SCP2, SERPINA5, GDPD5, RPGRIP1L, POLA2, ANK2, DAG1, EPHA1, IFT88, IFNA16, SH3GL2, ZNF202, PGLYRP2, OGT, OR2B8, PHF20, CNIH2, CAMK2A, ELANE, KHDRBS1, KCNE1, RAD9B, USP47, NR0B2, JUN, IL12RB1, ABCC8, UBASH3B, NOL3, RIGI, LONP1, CSNK1A1, KIF2C, HDAC7, ANXA3, MAGEL2, CDC42EP1, TPCN1, ZEB2, PRELID3B, CD40, CDK5R1, DDX4, UGT1A6, GNAI2, APOBEC3F, CADPS, LAMC1, CD3G, CREB1, CTSK, OR56A4, ANXA8, CDKN2B, FASLG, ZNF98, RNF14, DTNA, NEDD4, ID4, ORC1, PCNA, PROM1, SEC22A, ARL2BP, CATSPER1, GABRB1, ULBP1, PSMD4, PSMB6, TUBB4B, PSMB8, OCLN, ATP1A1, HSPA5, FUT3, SMC3, ABCA12, CNKSR1, CDY1, MYO6, ADAMTS13, IL24, SPTBN2, GREM1, CCDC88A, PINK1, ACVRL1, TAF8, IFNG, RPS19, GABRB3, MTMR2, DGKB, GGT5, EDNRB, GOSR2, SPTA1, DNAJC3, CYP26C1, PLA2G3, TOPORS, RCC2, SFRP2, PSMD11, IQGAP1, CRYBA1, SLC7A11, TEX261, SKP2, PSME2, MTF2, NTRK2, ABAT, LHX2, PADI2, HMGB2, GP1BA, TNK1, PRKX, TEK, ADCY7, NAA50, C5AR2, ACOT8, RBPJ, CUL2, DAPP1, AVIL, MYL3, GTF3C4, UGT1A1, INHBB, MTHFD1L, FGFR2, CACNG4, HABP4, LYPLA1, NAA60, PLA2G4E, ME1, CACNA1S, CMKLR1, SETSIP, PTDSS1, SLC38A5, MTA1, GRHL1, HTT, DSCC1, KNDC1, BTBD1, IGFBP5, DCLRE1A, SLC6A17, TMF1, CHST13, BCS1L, FMR1, PDE4A, PGF, LEPR, NAGPA, IL3, CRISP1, ASCC3, PTPA, NFKB1, HYAL2, LOX, CCNB1, TNF, SERPINE2, NRK, FAAH2, NVL, PF4V1, ARHGAP4, CHRM3, UBE2J1, BICC1, PITX3, PHIP, POP4, ACAN, RCAN2, ATP6V0A4, CRY1, AREG, ADD3, VAV1, LDLR, AAK1, ARHGAP35, FBXW4, RGS20, IL12A, SLC43A2, UBR2, AHRR, PRKCQ, WNT3A, ARHGDIA, TUBG1, TAS2R7, CYBA, PIK3R1, CNOT9, NFKBIA, CHD7, KANSL1, PSRC1, PFKL, MST1, DCTN5, POLR3H, PAX7, ADRA2C, PSMB7, RACGAP1, CD38, PIGQ, TRIM8, TNC, LEF1, MGME1, IFNA2, GTF2E1, TDRD12, CCL4L2, SLC9A6, ANKRD28, SUDS3, DAXX, MAFG, ACOT9, TAS2R42, KLRC4-KLRK1, SIVA1, LPAR3, DOCK2, CDC14A, TICRR, TCIM, ERO1A, HAP1, TXNL4B, HDAC10, ABI1, EIF2AK4, ADCY6, GRIK5, PMF1, CKS1B, APOH, CALCA, PTGES, PBX3, PKHD1, TBX1, CCL3, ABHD6, SPTBN1, IRF7, VIPR1, ATP6V1A, APOA4, CDH1, CACNA1H, HPSE, NECTIN1, SLC1A3, GSTO2, KCNJ14, H4C9, RPS3, GH2, CLK2, BBS4, OPN5, RSAD2, GNAZ, CENPC, SLIT2, SIRT5, NODAL, PIK3R2, C5AR1, NT5E, CLTRN, PLAUR, H3C12, SLC2A3, NFAM1, BEST2, PAK3, STK3, ANLN, PECAM1, GAB1, MAEL, IL9, NF1, SLC18A1, WDR4, TMEM109, RSPH1, PA2G4, CRP, TNR, PSMG2, GPLD1, PEX3, ETFDH, H2AC18, SLC20A2, SMPD2, CCKBR, TFDP2, S100A9, ARHGEF5, PMM1, ABLIM2, HMBS, SSH1, EYA3, H3C10, ACTB, TARBP1, H4C6, NFATC2, NR4A2, QSOX2, GYG2, SALL4, RXRA, CC2D2A, MMP14, SLC8B1, TRIB1, GRIN2B, ALOX12B, H3-3B, IFI16, TMEM163, SYTL1, FGF4, SKIL, ROM1, ACTN2, PTGER4, H2AC4, TMSB4Y, VSTM2L, LIX1L, DDX59, KRTAP11-1, KCNK3, RPL18, G6PC1, SOX9, EYA1, PRKACG, CALR, NKX3-1, TRAF6, INPP5F, RAP2C, MVB12B, SLC1A7, CILP, BTC, ANG, UFD1, BID, YAP1, GNAQ, PROM2, PSME1, CDKN3, CEP63, DUSP28, POLR2G, DAGLB, HLA-E, SOD1, BTRC, ATG14, KLF4, LAMA4, TCF7L1, ARCN1, TAB1, RHOA, TBXA2R, FAF1, PELP1, ARHGAP18, BCL10, SRPK1, CITED1, PHLDB2, PLCG1, TNPO1, GGT6, KNL1, LCE1E, PIH1D1, RILP, AOC2, WDR5, CERKL, ATXN3, TSEN2, H4C1, RPL18A, GPER1, ADAM15, TRAP1, GABARAP, MYOG, RWDD3, CCL2, FNDC5, LRP8, PPP3CA, HUS1, SLC7A3, PIP4P1, STS, DUS4L, EPB41, TARS1, HK2, NDUFB9, CANT1, FOXC2, RBM11, CYP20A1, PML, UBE2E1, CAT, IRGM, GPRC6A, EHHADH, RAD51B, UTP3, TDRD5, CUX2, ERLIN2, NUS1, LSM14A, SEMA4D, TLL2, ZCCHC17, LMNA, NPR3, LRP5, FIG4, LRFN3, PIR, AGTPBP1, H2BC11, GSTO1, CACNA1C, YRDC, FARP1, NDUFS2, PIK3R6, P2RX7, HOXD11, ISG15, GNA11, MAPK10, ACTC1, GNMT, PDGFA, PCMT1, ADGRL1, OLFM4, EMC6, PFN2, PAFAH1B1, PLA2G4F, H3C14, HK1, SMAD3, RUVBL2, CYP27B1, PER2, MUSK, KRAS, STX2, H2BC13, DHCR24, NOS1AP, MRPL46, TGFBR2, DVL3, APP, HRG, BTG2, HLA-DRA, IL31RA, SKP1, HMGCS1, CARTPT, SLC26A2, TNNC1, CTTN, FTCD, TLR7, H2BC1, KRTAP5-3, RIPK2, TRAF2, USP9Y, PROS1, BRCA1, ILK, CASP9, RASA3, BPNT2, MTOR, SLC30A4, PTPRC, THBS1, FZD10, SLC35A2, EP300, GPC3, SPOCK3, RPS17, CDK5RAP3, TIMP3, CDHR1, MRGPRX2, MAPRE1, CASQ1, EIF2AK3, MEGF8, PIK3CB, SLC13A3, DNA2, GNL1, ADCYAP1R1, PTGS2, DOCK8, AMTN, CPNE7, SHC3, BIRC5, CDK5RAP1, CX3CR1, RPSA, MSN, STC2, JPH4, ZNRF2, PIGA, UBE4B, INA, SYT2, CD63, FGB, ROCK1, TNFRSF10D, MMP19, NGDN, ANAPC1, DDR2, SCN10A, MRPS35, FZD4, LPCAT4, NRARP, CXCL11, UBE2NL, GLCE, TRMT1L, SLC16A13, KCNK2, PRELID1, VNN1, RARA, HSP90AA1, CBARP, SYT12, ABCB1, PSENEN, NOS1, ICAM1, SPA17, DCT, SHTN1, LEO1, CHRM4, CST9, TRIM32, NDUFB5, PUM2, UBA52, PTK2, AK1, PSMD7, LCN2, PRDM5, CACNB1, CCR10, KCNMB4, ARID3B, GSK3B, FOXO1, ACTG1, RPL26L1, CHEK2, AKAP6, SLC26A11, RECQL4, SUMO2, GAST, SIN3A, DYNLT3, GPR12, IL27RA, IL7R, SMO, GSK3A, CLDN8, WDR81, SHANK1, NANOS3, OXT, CD1C, RPS6KA5, ITGB6, ALOX12, MAPK12, STX4, EPM2A, SPCS1, OR2T1, ERI1, P2RX1, PPP4C, TMC2, PKIA, MRTO4, PRL, NINL, CEP290, PURA, PRKCB, PELI1, POLR2J, IFT52, CYSLTR1, MELTF, GMCL2, CHUK, KLHL10, SRRT, CX3CL1, SMAD4, FARSA, CHST3, RANBP2, PHLDB1, GXYLT2, CACNB2, PDE6B, NDUFAF1, CFAP74, CLIC2, SLC48A1, NOTCH2, LNPEP, DNM2, GRM7, PELO, ANKRD1, FMN1, TAOK3, GPR183, B3GALNT2, PAK1, EGR1, CCL14, DNM1, FKBP4, AIMP1, MRPL16, ADRA1A, RARG, FKBP14, PLK1, KCNJ12, ACOX1, PAGR1, MUC19, CD209, HAS2, C2CD4C, GORASP1, INPP5K, GPR149, SNAI1, ITGB2, ATP11C, NOG, NRN1L, GBP2, PCBD2, NEK5, BFSP2, RRAGD, SEMA3C, CHST12, DUSP7, TWSG1, WFDC12, HDGF, SRP54, ATP5PD, MUC5B, EFNA1, PPIB, ADORA1, SLC35B1, TIMM22, OPRK1, KRT16, DNAAF2, BECN1, TRIM15, ARID4A, ITLN1, SNAI3, NASP, SH2D1A, ACKR3, PFAS, CHD8, PHKG1, MYRIP, RPL17, CREBL2, CAMK2B, BUB1, KIF1C, CIT, MYO5A, SOCS3, KPNB1, NOP56, ACD, COL17A1, TADA3, THRAP3, TXK, CLP1, FZD2, UGT8, PF4, SLC22A4, AGT, MBD3, COL6A1, ESCO2, TBCC, P2RX4, LELP1, HLF, RIPPLY1, RIPK3, PDPK1, TAX1BP3, NHS, NUCB2, NFE2L1, ARMC10, HIRIP3, AFP, PKD1L1, ABCB11, GCK, EPB41L2, CAPN2, USP34, NDST4, ATP5PO, GALR1, INPP4A, OS9, RPL37A, NDUFS8, FOXC1, SNW1, PTGER3, DDX17, TERT, SERPINB6, GSTM1, PRKAB2, SLC22A10, SST, TUBA1A, OASL, HLA-DRB4, TAF12, PSMB9, EIF3E, TEP1, NYX, UBE2K, KLHL22, PTTG1, ATOH1, SALL2, CHMP5, HSD17B3, SCIN, VEGFC, DUS2, SESN2, PAXBP1, RAB4A, STAM, MACROH2A1, VAV3, ATF2, PRNP, DNAJA3, CHRNG, NEFL, RET, HNF4A, KLC3, KIT, FLRT3, TGFB1, PLPP3, P4HB, DYDC2, SLC5A7, ST8SIA4, CALM1, YY2, TMPRSS3, BCL6, PRPF19, CAPZA3, PDK3, SFRP5, CFTR, PAK2, YWHAZ, DRD2, IPPK, IL10, GJA10, PAX2, LCK, LPL, PFKFB2, LILRB5, ULK2, SLC11A1, PKD1, POLA1, COL1A1, PPP2R5C, PSMC5, DLG1, SFPQ, SEC23A, SEMA4B, ALG5, HNRNPD, CSNK1D, MRPS14, INS, DDR1, RNF146, TPH1, NMU, ZNF675, TNNI1, ZFP91, RAF1, THBD, LCP1, SLC1A6, ERBB4, IKZF4, NOD2, DCTN2, WNT5A, ZCCHC12, FUNDC2, HIBCH, ADAM10, SH3BP1, ATF4, SHFL, ATAD2B, MPC1, PSMA1, ADARB2, PYGL, CHRNB2, MEF2C, ACVR1, CEP43, TMED10, NMNAT1, SSTR3, PTP4A3, ATP6V1H, S100A8, STAC3, ARG1, SLC9A1, CHRM1, CYP4F2, GGT1, H2AC6, PDCD1LG2, NSMCE2, PABPN1, CACNG2, RIMS2, RNF4, EMC4, GATB, TK1, FLVCR1, APOL1, KCNJ8, ADM2, COQ6, VAMP7, NTSR1, ASIC4, PSME4, CCNA2, PRKAA2, APAF1, CCND1, SEMA4F, SNX16, CYP1A1, CSNK1G3, DERL2, NUCB1, E2F1, CDK2, PBK, PTEN, WWTR1, OR1A2, KITLG, LRPAP1, TCEA1, LYN, MYH10, PPP3CB, DEFA3, ATP4A, MT-ND5, CYP17A1, NELL1, EIF3I, PYCARD, HLA-B, MTHFD1, CYP27A1, PACS1, OSBPL3, SRC, FUT8, RPS27A, EZH2, HCAR2, TMED2, CTNNA1, PLEKHA8, ILF3, SYT1, CUL4B, LGR4, AHCYL1, CASP8, TIGAR, BRCC3, HERC2, ITPR1, GABRA4, IRS2, RP1L1, LRP6, NCALD, TWIST1, CRIP1, CPOX, ABCG4, SPN, IL19, GMPR2, SPEM1, PYCR3, EDN3, WAPL, C1GALT1, MAP2K6, IVD, FGG, SP1, SPPL3, SRSF9, TCN1, PTPN23, SP3, ERP29, PRKACA, MYLIP, ACSM1, GPR161, MMP3, GPAT4, BCAR3, SLIT1, IFNE, OAS2, STAT5B, SRI, KAT5, CARMIL2, CEACAM1, TTC7B, SPAG17, NOVA1, GABRG3, DCX, IL2, TBC1D15, RXRG, CCL4, FLCN, SLC17A3, VEGFA, SREBF1, CCDC8, LSM6, CLDN3, POLR2L, RNASE4, ARHGEF28, CTSB, CCL3L3, CCL15, LFNG, NUP160, FKBP1A, NR2E1, ITPR2, ATP7A, PEX11B, PYDC1, RBBP5, PIK3C2B, AHNAK, DISC1, KLHL13, MAN1C1, NDFIP1, EGLN2, C4BPB, FBP1, RAB13, TRIM40, IL5, SLC26A1, TRMT13, RAB23, IGF2BP1, TXNDC5, MYOCD, C3, KLF13, PAN3, DOC2A, GNG10, PIP5K1B, TBXT, TAF6, TC2N, BMP2, SLC10A6, ATP5F1E, AIM2, GBP1, LDLRAD4, HGF, COBL, CHRNA9, SLC6A2, PSEN1, ALPK1, SLC30A2, C4A, SRY, KCNJ16, GPR88, AP1B1, LOXL2, ARHGDIG, TRIM13, CABP4, BLOC1S2, OGDH, TIRAP, CA7, SH3RF1, OR5K3, TBX20, MECOM, LIPF, FIBP, ETNK2, LRRK2, TFRC, APOC3, ANO2, NR1H4, CPB2, SLC4A7, WWOX, CTNNBIP1, ABCC3, SLITRK6, OTUB1, GNPAT, SMPD3, VSX1, INPP5D, AXIN2, ADGRB3, VWC2, NUP85, WASF1, RAD21, MRPS12, SMURF1, AQP1, SPRR2F, PIP5K1A, PKMYT1, SGO2, LMOD3, TP53RK, TSG101, FMO1, CASQ2, TRIM16, CAV2, NOCT, TACC2, SMAP1, SCFD2, NME1, SZT2, LUZP1, SAE1, HLA-DRB5, RAPGEF1, DLL1, ANXA2, KCNJ1, SLC6A15, RBBP7, FOXE3, YES1, HMGA2, PPP2R5D, ELP1, PUM1, KCNE5, EFNA4, TIMMDC1, RNF152, ACSM2A, SNRPF, GEN1, UBC, NXT1, VEGFB, PARP16, NCOA1, BAAT, TGFBR1, HES1, RAB1A, PICALM, CDK1, PRKAR2A, CASK, PIK3CA, IFI44, JARID2, LANCL2, ATP5MF, UGT2B4, CYP2A6, MYF6, IKBKE, LBP, FXYD4, PPARD, BMP5, TKT, CDKN1A, TRMT112, IFNGR2, PLEK, CSF3R, TOMM7, ITGAM, WNT7A, SIX3, PAG1, SHC1, PSMA2, SMPDL3B, PRKCD, MDM2, SLC36A1, HEPACAM2, GCNT2, CLSTN1, COX4I2, ZNF268, NUP42, PREX1, ATP6V1G2, CORO1A, TESC, OR2T35, RAB11FIP4, HEY2, PFN4, SPTBN4, CHMP3, IDH3B, CTH, STAB2, RNF185, UCHL1, ING4, ZNF385B, SETD1A, BMP7, HNRNPC, UGT1A4, TXNRD1, MYO3A, PTCD2, APOA2, CMYA5, IFITM1, AIF1, B4GALT5, RAD50, MPO, PRKDC, CAVIN2, SOCS5, CCNA1, XCL1, GHRL, GNG2, THSD4, H2AC20, PKN1, GOLGA3, HPS4, NAGA, RAD54L, AP3D1, LY96, SELENOS, PPT1, PIP4K2A, CARM1, UBE2V2, UMPS, JUNB, DAB2, PLBD2, MASP2, IQGAP3, VASP, CEP76, DPP10, PDGFB, ZBTB33, TLE4, MED25, SFRP1, EMX1, PCSK6, IRAK3, KDM1A, NPFF, MUL1, TBX5, SSBP3, POLR2B, RAB20, KCNK4, SNX9, PCGF2, GPHRA, TLR5, ARAP1, LHX8, ATP13A2, LPA, DNLZ, GRM6, GDF3, RBMX, LAMA3, NOS3, PTPN2, FUCA2, RELN, UST, WNT4, ARF6, MAP3K6, GDF6, DNAH1, SPART, ARRB1, GBA2, GPAM, FBXO17, TBC1D20, ETV4, CTSC, DGKH, FKTN, IFIH1, NEUROD1, TRIM36, TAF9, ASS1, KCNG2, SNAP25, SLC26A3, SLC7A6, FRZB, YBX3, MAPK8, SPP1, CIDEA, POU5F1, ROBO1, GLRX, WDR62, SUN2, BOP1, EEF2K, ADAM17, RAPGEF6, POLR2H, SDHAF4, HLA-DRB1, NEDD4L, PSPN, H2BC17, PDGFRA, PTPN22, PDIA2, ARFGEF1, PAM, ARHGEF25, KTN1, EXOSC3, TRPV6, TPM1, RPL29, CYP4A11, CSNK1A1L, TOE1, DUSP10, PANX1, FCER1G, NLGN2, POLE2, AGER, PDE4D, KDM3A, RPS26, POPDC1, GLMN, KIFC3, PCSK9, IL18BP, SLC9C1, IL4, SLF1, NLK, OPN1LW, GTSE1, TBC1D12, GPX1, MYO5B, ENDOD1, PKP2, NPM3, MESP1, MYL6B, RP2, ARRB2, CCDC154, PDCL3, NCBP1, APRT, H2AB2, SYTL3, CNTFR, SMAD1, JAG1, FGF23, APC, PKLR, PSMA6, ATP7B, STX3, NOTCH1, CHAC1, DHCR7, FRS2, PDXP, GNAS, YOD1, IBA57, CD8A, OLFM1, LDHA, DYNC1LI1, PTPRR, CHI3L1, PTPRK, ANXA10, PRMT8, H3C4, TIAM1, OR2M7, CCR2, EED, IFIT2, REP15, SPHK1, CPLX4, RDX, H4C11, APOD, TBXAS1, SF3B6, PRPF38A, HJURP, HLA-DRB3, GABRA6, APIP, ENPP4, TRPV1, KDM4D, BDKRB2, CD84, CNOT12, AGTR1, FBN2, CPNE5, EHD4, ATP6AP1, CTNNB1, NOX4, PPARG, USP28, PTPN11, MAP2K1, GATA3, TNFSF18, PTHLH, BAIAP2, CYLD, FASN, HS3ST4, CNR1, STAT5A, SIDT2, GMPS, UGGT1, CLN3, MAP2K7, POLR3D, ERO1B, CDC50A, RNASEL, IL1RAP, PSMF1, SPDL1, PKD2, SORT1, CHKB, CHMP2B, NUP188, GSN, PIM1, CDKN1B, SHPK, A4GNT, PARK7, SLC12A4, DDX19B, LRRTM1, L3MBTL4, ACVR1C, COL4A4, ALDH3A1, PSMC2, RAB33A, PSMD14, MET, DCN, TGFBR3, STAG2, ADAM9, CYP7A1, GPAT2, PTPN5, LAMB1, VDR, EIF2AK1, SRR, VEGFD, AKR1C4, RCOR3, DMPK, BLOC1S1, SLC46A2, CD36, AKT2, MME, FYB1, POLR3A, MCM2, TTPA, MAPK11, FGF14, CHST5, HSD3B7, PLEKHG5, MRC2, KPNA1, PDZK1, CPNE6, RERE, PAX6, CDKL3, PCLO, PFKFB4, HCLS1, RAB3GAP1, OR2Y1, TRMO, N4BP2L2, STX17, DUSP29, MSX1, PDE11A, NPHS1, RUNX1, UQCR10, CAPRIN2, HSP90AB1, NMUR2, NCK1, HBP1, ITGA3, POLB, TGOLN2, KCNA3, PRKAA1, MUC17, RFFL, CD55, KCNAB2, GGTLC3, BMX, PRDX2, TRADD, RPS6KA2, ADARB1, ZNF655, TMEM131L, ZBTB16, CDC6, NAB1, MRPL2, GHRHR, PRKCA, GDA, ATP1B1, TGFA, PSMD12, FBL, NDUFB2, TMEM175, ADRA2A, AKAP8L, DHX34, TTC21B, RPS6KB1, PKM, ERRFI1, HMGB1, CHTOP, STUB1, POLR2A, PLP1, FGFRL1, IGFBP2, RNF34, TNNI3, DDX42, SYT9, KMT5B, RAC1, FMO4, RNASEH2B, AXIN1, DRD3, ESR1, BMP10, KCNN3, BLM, METRN, GRK4, PSMB3, PIP5K1C, GPX3, RCOR1, CTHRC1, MRPL38, H2BC5, NUP155, ANGEL2, KCNAB1, RAP1A, CBLC, ACTR3C, GSPT2, EDNRA, CYP46A1, EPHA2, NCOR2, RNF2, ACOD1, FAS, ANXA4, ADCY5, COMT, INSR, KLHL41, GLS2, HCN1, MCM7, IFT46, HMGCR, ATP5MC3, ISL1, TRIM27, NAPA, MRPL32, CFB, TRAF5, SNX15, COL7A1, IL27, MYOD1, LMNB1, TTN, IL33, SESTD1, RNASE3, ALAD, CDC20, LGALS3, KIF26B, MGAM, CDC42BPB, KMT2E, YY1, DDX5, TSGA13, NHERF1, SPTBN5, EPRS1, STX1B, UBE2O, EZR, TAS2R10, SNRPC, EXOSC4, RALA, HSPA8, GADD45B, RAD51, ERCC2, VAMP8, TBX2, STXBP4, PRKN, SCG2, HOXA10, BATF, KATNB1, SMARCAD1, NTRK1, PSMC1, RAD51AP1, MRPS5, WHAMM, DBH, TRPA1, TIMP4, MMGT1, GCC2, FOXO3, MAEA, EGLN1, CAMTA2, LST1, PDE2A, FAM111A, FZD1, FIS1, CACNA2D1, PIEZO1, NHLRC1, CRKL, EGFR, SHISA5, VPS16, BAD, SLC35A4, PTK2B, SIAH1, CAPN15, COX8A, ATP8B1, EPHA4, HRAS, MMUT, ZNF385A, WFDC1, ARHGAP32, PTCH1, CCHCR1, SLAMF1, FCRL5, TARDBP, SDC4, SRSF2, NDUFS6, CALML3, PTPRD, IL23A, TYMS, DYNC2H1, CNP, IGF1, NELFE, MYORG, NRXN1, GGCX, ERN1, SOAT2, CD300A, TP73, SYT10, REL, RELA, PBX1, BMP4, FGF6, GCLC, H4C15, AP2M1, APOB, LAMA5, TP53, PNLIP, SLC3A1, TXNL4A, FGF20, ICA1, NREP, BLZF1, SLC10A1, LHX6, FMO3, PI4K2A, CTSV, TCP1, IL6, SLC25A46, VCP, PLBD1, CXCL6, FGF12, ADCYAP1, GNA12, FCER2, FN1, STRA6, D2HGDH, DMRT1, PTAFR, RAB28, FZD5, PRKAG2, RHOBTB2, CYCS, POLR3G, PQBP1, CHMP1A, FADD, CYP4F22, CDK7, MED1, SYTL2, ATR, SIRT6, PCDHB15, OPHN1, WAC, MRPS18C, CYP2C19, NDUFA8, SLC25A17, ZEB1, CISH, RB1, RANGRF, CLDN4, HSPA1A, CLASP1, SMN1, SLC25A6, PIP4K2B, AVPR2, BRAF, AKAP4, RSPO3, FBXW8, SDR42E1, SRD5A1, ATP2B3, SEMA3D, SEMA4C, AHCTF1, KLKB1, RANBP1, SMC1A, PKNOX1, SKI, DLG3, ITGB1, IQSEC3, KANK1, BMP8B, IL18, SYS1, ITGB7, LHX1, PRPF39, DUSP6, CASP3, YWHAE, PTPN6, RNF8, SLC9D1, NR2F2, FEZ1, SLC25A5, TSPAN1, HLA-DOA, TAF3, DGAT2L6, CPT1A, UBA6, SLC16A3, DBN1, RFX6, NSUN3, CDC25B, MRE11, MYBPC1, SPI1, CLTCL1, PRDM16, GOSR1, ESRRA, TRAPPC10, GJD2, DVL2, BCL2, PTPRZ1, ZAP70, ALOX15B, AP1M1, CCDC85C, CALB1, CHST8, PSMD8, MT3, RIPK1, APOA1, HBZ, SENP2, RGS14, LGALS7B, MKLN1, UBIAD1, PIK3C3, TAAR1, L3MBTL2, BAK1, IL6ST, GRIA1, HMGA1, COL5A1, MBD5, RAB29, FARP2, IMPA2, LILRB2, TET1, PLCG2, NR1I3, FOXN4, CTNNA3, SUCLA2, FGD1, NUP98, MMP16, PARP10, PGAM2, HMGCS2, ZMIZ1, STING1, MAPK1, IL1B, H3C6, SUV39H1, NRP1, KIF16B, KHK, HDAC1, ADCY1, SLC16A12, GJA4, PIK3R3, RPS15, PAPOLB, UNC5B, SPAG9, LEP, VPS25, DEF6, ANAPC16, FGF18, PRKCE, PCDH9, PIAS3, GPR55, IFNL3, MEF2B, ARFGAP1, FEN1, STRN4, HNRNPU, SYK, STAR, SSTR1, TERF1, ZFYVE26, NFS1, NDUFB8, SLC22A12, CXCL10, GJA5, STEAP1, C2, CLTC, ATG4C, TOR1A, IAPP, ATP6V1G1, USP11, APOC2, SLC6A3, HSPG2, CLDN12, PRKAR2B, RYR2, APOBEC3A, DHX9, HAX1, EIF2S3, HERPUD1, AFF4, B3GNT2, COL9A1, JAK2, NOS2, TRIP6, CALML5, MYC, SNAPIN, ARF3, SIRT3, OPTN, BUB3, ENDOG, RBMY1A1, ROR2, RPP21, SFN, ACSL3, DSG4, NRP2, GATA4, EIF4E, CNGA4, DAND5, UGT1A9, CCNO, CCT5, C3AR1, PSMD6, FDXR, UQCRHL, CYP2C9, SYNPO, RPP25, AKT1, BCL2L14, BMPR2, GRIN1, NIPBL, RGN, VAMP3, SMYD3, ZFAND2B, CSF2, ALCAM, PPARGC1A, CDK4, MMS19, GDF2, GAA, HNMT, PRODH, TNFAIP3, ITPR3, EPHA3, DRD1, ZP3, POLR2D, HEYL, POM121, ATP2A2, KAT2A, FCN2, NCOA6, PSMB1, CPSF1, GRB2, RAB8B, OGG1, ERCC3, PIK3IP1, CORO1B, USP20, ALDH7A1, GATAD2A, COL11A2, NKD1, EIF4A3, AGGF1, BCL2L11, UGT1A10, DDX39B, TIMP1, LCE2C, PHB2, CDK6, WNK2, G6PC2, FAM20A, PTH2R, ADCY9, AKR1A1, IL23R, CNTRL, MAPK9, SETMAR, NDNF, MYD88, HTATIP2, MKNK2, CASP1, TFAP2B, HMOX1, ARHGEF6, NUP58, ETV5, PPAT, TLR4, NCBP2, B2M, CCL19, SLC36A2, WNT11, FAIM, ACVR2A, RAB11FIP1, CSF2RB, AWAT2, NPEPL1, GRID2, PFKP, PLA2G4A, OOEP, WAS, NPY2R, STAT4, GPD1, CCL5, NPPA, CLCN5, PEX26, GNG13, CALM2, DOK1, LGALS9, RUNDC3A, AANAT, PSMA3, PHKG2, PITX2, GIPR, APCDD1, POGZ, UNG, RPL32, DRC4, TCIRG1, VDAC2, KAT8, SLC35D1, ARPC5L, NBR1, TAF1, UBE2Z, RPL19, KNSTRN, LZTS1, HIPK3, RPL30, PPP2R1A, LIF, NEURL1, FGR, CAMK2G, NDUFV3, HCRT, DUSP16, ALB, KYAT3, ATXN2L, HFE, SCYL1, GATA1, NELL2, DGKI, RASA1, TEX14, NEIL1, DHX15, TGFB1I1, KRTAP4-5, TLR2, CYP1A2, DCLRE1C, CPT2, NEGR1, HES3, VPS18, MAP3K10, CAMK1, CDKL5, OTULIN, CLSTN3, KCNH2, SBDS, AURKA, NR3C1, B3GNT3, HOXC9, GALNT3, WNT7B, RPL9, WNT3, COL11A1, SLC22A6, APBB1, TMED9, BPI, COX5B, GHR, SCFD1, SUPT4H1, RDM1, CYP2E1, RUFY3, RPA1, MTM1, PLEKHA1, EHD2, LSM2
Column: pone.0200003.s006.txt--ALDH1A3

Paper: PMC6049916 (part 8 of 145)
